Paper: PMC6944711
Source: Rummagene, which extracts columns of genes from supplementary tables. Genes are given as human symbols even where the study used another organism, and not in the table's order.

Column: mmc1.docx-0-GPCR_associated_terms
Caption: Supplementary material
Genes (10): ADRB2 SNCA H2AZ2 GRK1 SNCB RHO SNCG RCVRN MYC CAV1

Column: mmc1.docx-0-GPCR_associated_terms_1
Caption: Supplementary material
Genes (61): HSP90AA1 GRK2 PDGFRB NARS2 SNCA HSP90AB1 ACACA PTPRF EPHA2 FSHR PPP1R16B PTCH1 PEBP1 DNAAF5 RHO PDCL VDR GNA15 GNAQ GNB2 SRC PDE6G GRK3 EGFR NEDD4 AGTR1 CCR4 GRM1 SLAIN2 GIT2 MOV10 TBC1D14 PLPBP GNB1 GIT1 PPWD1 CTR9 CAV1 CSNK2B ADRB2 RAPGEF3 FERMT2 RFX5 PRPF4 KIF13B HDAC6 PDC RASGRF1 RXRB GPR17 TNPO1 ARRB1 ARRB2 PAPOLA GNB3 MDM2 KCNIP3 PRKCB DDX6 FBXO25 EDNRB

Column: mmc1.docx-0-GPCR_associated_terms_2
Caption: Supplementary material
Genes (12): PTCH1 SMURF1 ADRB2 GRK3 GIT1 GRK2 CCR4 MYC HSPB1 NTRK1 CXCR4 HNRNPL

Column: mmc1.docx-0-GPCR_associated_terms_3
Caption: Supplementary material
Genes (13): A2ML1 GRK4 S100A9 FSHR S100A7 HSP90AA1 SERPINB4 PER1 ADRB2 SERPINB3 CALM1 IKBKG NEDD4

Column: mmc1.docx-0-GPCR_associated_terms_4
Caption: Supplementary material
Genes (170): SPATA31A7 HSP90AA1 NXF1 CTDP1 USP15 YWHAZ MRTO4 CUL4B FAM120A KCTD5 EIF4A3 LYZ NCBP1 ACIN1 SPIN1 GRK6 XRCC5 UBTF HNRNPU MOV10 MYH10 CALM1 TAB1 ARF1 AVPR2 DDB2 FTSJ3 NR2F1 DLST DHX30 AGTR1 SNCG AVPR1A RPL4 TUFM MYH9 CKAP5 PSMD11 SRPK1 YWHAB RAB11FIP5 ALYREF AP2A1 AP3D1 COPS4 NFIB COPS7A CUL4A PRKDC AP3B1 SPTAN1 KCMF1 GINS4 PSMC2 HSP90AB1 RANBP9 TOR4A SRSF1 MYO9B COPS2 LYAR JUP BAZ1A CALR YWHAG SKP1 ARF4 EEF1A1 GRK5 NAT10 U2SURP RBX1 DDB1 AP3M2 TIPE1 CABP1 MAP4K4 USP47 FMNL2 MYO1C STK38 DHX15 EEF2 OTUD4 PPP6R3 EIF2S3 DHX9 PPFIBP1 GEMIN4 SIN3A CDC37 WDR82 CAND2 CAV1 HADHB SAP18 EFTUD2 C1QBP SRRM1 LRPPRC PSMD2 GOT1L1 KANK1 TACR1 TBXA2R AFF4 USP9X SRRM2 ADRB2 GRWD1 SNCB MYCN NUCLEOLIN ANKFY1 HDAC6 DCAF5 CLIC1 OLA1 AKT2 MAEA RHO MRPS27 ABCF1 RCVRN SMARCA1 SPIN3 MTREX ILF3 PPP2R2A PIP PNPLA6 ABI3BP PSMC1 GLG1 KPNB1 TBL2 UBE2O PIP4K2A RPL3 HSPA4 BCR TCOF1 GYS1 MAP4 SPTBN1 BCLAF1 CWC22 MMS19 NAF1 NOLC1 BMS1 SNCA DDX21 YWHAQ RBMS1 PSMC6 EIF3A MYBBP1A MADD CFL1 WDR12 LARP1 AP2A2 MAT2A DOCK4 RUVBL1 PPIG KANK2 DAXX AP3M1

Column: mmc1.docx-0-GPCR_associated_terms_5
Caption: Supplementary material
Genes (31): MMS19 NCR3LG1 SHMT2 DDB1 RCVRN MRAP2 TBXA2R EIF1AD SNCB NOLC1 PRSS23 GRK5 KCNIP3 SNCA GRK6 GOPC NR4A1 GPR183 ADRB2 CD83 HSP90AA1 CCDC8 TNFRSF1A FSHR SNCG FBXO7 MANSC1 RUBCNL ITGA5 HSP90AB1 ENDOG

Column: mmc1.docx-0-GPCR_associated_terms_7
Caption: Supplementary material
Genes (95): PAK2 NFKBIB HAUS6 PHF21A CCHCR1 CAVIN1 SH3GLB2 PSMD9 GIT2 MED4 CLOCK MOV10 QPRT USHBP1 SKP1 UBQLN1 PAK1 RABGAP1L IKBKG MAFF EIPR1 LPXN BMAL1 NCK1 C4BPA CCDC93 EDC4 PHLDB3 RABGGTB RABGEF1 FBXO28 RUFY1 ICAM1 NCKIPSD NME2 NHERF2 KCTD5 TMOD4 GIT1 POLR1B CAMK4 VPS53 DZIP3 ACTG1 CORO1A KRT18 SMAD3 ATF5 TRAF1 KLHL2 HMG20A TNFAIP3 TUFT1 GOLGA5 RCOR1 PCLO NUF2 TAX1BP3 CALCOCO2 SYNC PROX1 GRIPAP1 ACTN1 GRK2 SPOP RPRD1A HNRNPUL1 ASS1 NCKAP5L PKN3 MAX TNIP1 RUSC2 MVP ARHGEF6 ARHGEF7 TFPT VPS50 RABEP1 EXOC1 PXN LMNB1 VPS51 THAP11 GCH1 NCK2 TMEM154 E2F2 RCVRN YEATS4 SAFB2 HGD TSN GUSB OIP5

Column: mmc1.docx-0-GPCR_associated_terms_8
Caption: Supplementary material
Genes (263): CNGA3 NEDD4 CCR5 HIBCH KIF2C IGHMBP2 SLC2A14 OPRD1 KHK SRC PPM1A VIM DPY30 EIF3I YY1 DMD RAB1A CYTH1 YWHAZ MLNR DNAH3 UBB HDLBP CYTH2 AKT1 CMBL KIF3A RPS8 ARHGAP32 POLR1A TRHR EP300 MYO1C EDNRA G3BP1 NOP10 RALGDS HSPA5 ELMO2 MGRN1 DNM1 DGKH SNCA H2AC21 GSN CXCR2 HSP90AA1 HSPA1B H4C14 TCOF1 MDM2 YBX1 CSNK2A1 HSPA8 KCTD3 WDR77 EIF4B PIK3C2A TMOD3 MAP2K4 MAP3K1 KBTBD8 ARRB2 HNRNPA3 NAA15 DVL1 ATR RPS2 DRD4 INA RPS3A STXBP5 NOLC1 TTN MYL12B PIK3R2 PFKFB3 LRP4 NFKBIA NUCLEOLIN H2AX HIF1A SLC9A5 ADRB1 ATP5F1A DVL2 YWHAB NOTCH1 RPS17 CSK BACH2 GRK2 BOP1 LYRM7 HSPA9 FLNA STUB1 NAA10 USP33 TUBA3C JAK1 ALYREF KPNA3 PES1 AGTR1 MAPK3 SPTAN1 H3-3B MC1R PTCH2 LIMK1 RPL7L1 BCLAF1 MAP1B YES1 ROCK1 MAPK14 P4HB HNRNPA1 PRMT5 ANXA2 BRPF1 ZRANB2 STAM APLP1 TRAF6 GSK3B DGKG MAPK1 CCL14 RTF1 H1-10 SDC3 LIMA1 SPIN1 RPL3 TUBA1C ARF6 GNB1 KTN1 CFL1 TPM4 MAPK9 PKM DCAF5 CSN2 LRP1B DOCK4 CLTC RPL15 TMPO CTTN AP2A1 ALDH4A1 JUN EEF1A2 IGF2BP2 MPRIP SAG MYL6 MAP2K3 POLR1E POLR1C H1-2 HNRNPK CUL3 RPL22 YWHAG HNRNPL POLR1G TUBA4A ARRDC1 TUBB2A HNRNPU RPL7A ZYX RBM10 PPM1B SNRPD1 MAPK10 HNRNPM CLTA NSF BAG1 C5AR1 YWHAH STK38 SREBF2 AXIN1 DGKE EFTUD2 STK38L KIF26A ACIN1 NPM1 H2BC17 IGF1R ARRDC3 FASN ACTA1 GPR50 GNG2 TUBB HDGFL2 PRKN XRCC5 UBA52 HCRTR1 HNRNPH1 KLHL12 PDE4D NEK6 THRAP3 H2AC11 GNMT PDXP DDX27 UBC CALD1 RPS27A CDC42 ITCH POLR2E ZBTB43 DGKZ ACACA MAP3K5 RPL6 SCYL2 ARRDC4 MYH1 YWHAQ CKAP4 YWHAE PRPF4 BTK SRRM2 SF3B2 ARPC5 RGS3 ARR3 SLC9A1 RANBP9 CPNE8 CHD1 PTGER4 USP24 EGFR CPA1 DKC1 RAB11FIP5 PTHLH ADH6 MYH9 CALM3 AP3D1 S100A9 DHRS2 AP3B1 POT1 ATP5F1B HGS PTAFR

Column: mmc1.docx-0-GPCR_associated_terms_9
Caption: Supplementary material
Genes (79): MED4 HMOX2 ENTR1 PPFIA1 PAK2 ARHGEF6 RABGGTB NCKAP5L RAC1 EFTUD2 BARD1 FBXO28 MAFF SKP1 PCLO PAK1 POTEB3 SYNC EXOC1 NHERF2 PXN CROCC PSMC5 PFDN1 KLHL1 PTK2B CENPU NCK1 GIT1 SNX6 GRIP2 NEK2 PPFIA3 ZNHIT1 PPFIA2 TMOD4 PDPK1 WDR33 PLCG1 RGS2 PTK2 MAN2A2 TAX1BP3 GRK2 CHD3 DDX24 PPFIA4 HAP1 NHERF1 PMF1 CFAP263 GIT2 PTPRZ1 GRK3 TMEM154 ICAM1 TRIB3 ELAVL1 HTT TERF1 GRB2 PPT1 NTRK1 CAMK4 TAB1 EIF6 SLC33A1 ERC2 CAMK2A LRIF1 SNRPA ARHGEF7 TXNDC9 SRRT LAMTOR5 NCKIPSD PTPRF LPXN PKN3

Column: mmc1.docx-0-GPCR_associated_terms_10
Caption: Supplementary material
Genes (379): MAP3K7 NKTR AFDN STAT1 ANXA2 AFF4 TRIM28 TMOD3 CSN2 NFKBIA CDK13 MED4 XRCC6 LBR CLTB RPL21 ALYREF CENPF HNRNPH2 SF3B2 ADRB2 GAPDH ARHGEF12 MLLT3 YWHAB VIM CTTN HSP90AB1 DDX1 MYL6 AP2A1 BRPF1 DDX5 BSN HCRTR1 EIF2AK4 CUL5 ARHGAP22 DYNC1H1 EIF1AD TFAP4 H1-2 HSPA1B RAB5C RPL12 HNRNPM IGFALS ARRDC4 KPNA3 DHX15 NONO GSN ADGRB1 RPS3A AP2B1 NOLC1 ARR3 CAPZA1 CHUK TAB2 NAA10 GPR55 UBA52 USP33 POLR2E CYTH2 RPS17 LRP11 TNFSF8 TUBB4B KPNA4 XRCC5 IGF2BP1 WEE1 SRPK2 EEF1A1 ARHGAP21 IGF1R RPL22 UBR5 NSUN2 PPIA WDR70 AVPR2 NINL LIMA1 PAK5 ARPC5L MED8 G3BP2 ARRDC3 SAG THRAP3 RANGAP1 LEO1 PABPC3 KANK1 MLNR POLR1F TUBA1A C1QBP KBTBD8 CAPZA2 MC1R RPL35A MCM3 AP2M1 JPH1 HSPA5 MAP2K4 EMILIN1 GPBP1L1 CDK7 XPO1 CLNS1A FLNA RPL4 ACTG2 ILF3 RPS27A PKM CDK3 PIK3C2A RFX1 HNRNPD ARHGAP17 TUBA4A MAPK9 PTGER2 LHCGR ANKRD11 FLNB CENPM DCD TCOF1 PABPC1 RPL6 TRAF6 UBB DDX3X TUBA8 SMARCC2 HNRNPH1 SIRT1 PTGER4 CCT6A SLC9A5 TAB1 UTP25 RPL7L1 HNRNPU HDGFL2 SDHA RHO CSNK2A2 DBN1 PPP1R12A CSNK1A1L RPS19 SNRPD2 EFTUD2 MAP2K1 ZRANB2 CEP170 RPLP0 SDC3 TUBA3C SPIN3 RPL7A YBX3 MAPK3 RPL19 EPB41L3 MYO1C WDR77 RPS13 DDX27 EDNRA EEF2 H2AX RPL28 BOLA2 HNRNPL MYH9 ACTC1 MANSC1 TBXA2R CLTA AP3B1 RPS4X MYOCD S100A9 SNRPD1 EVI2A RPL36 HIPK3 MGRN1 FBL H1-1 ARHGEF6 TMEM38A VPS35 CAPN1 STK38 CFL1 ADRB1 RTF1 RAD18 COPRS MAPK10 BCLAF1 OXER1 AGTR1 SFPQ HSPA6 PTAFR TUBA1C RBM10 CALM3 WDR26 HNRNPA2B1 YWHAQ PES1 DGKE HNRNPF YWHAG RPL14 PTPA HNRNPC PRMT1 HSPA8 CCDC102B MDM2 PTBP1 DRD2 SYNE2 INSR GCG PPM1B PABPC4 EGFR GPR156 RPS6 DKC1 RPS7 EPB41L5 CAMK2D TUBB3 GPR37 KPNB1 AHCYL2 NOP10 PRPF4 RPL31 SF3B1 GRK2 CDK4 NEDD4 SRC RAF1 FASN CUL3 H2AC21 PTGDS NOP56 RPL30 C5AR1 CYTH1 CSNK2A1 NFKBIL1 MRPL44 YBX1 TMPO SRRM2 STC2 PRKCB PRMT5 HTATSF1 PPP2R1A NAP1L1 POU2F1 CTPS1 PFKFB3 RPL3 RPL11 NUCLEOLIN HNRNPR HGS SERBP1 CLTC MLLT1 SCYL2 RPS8 SPIN1 H2BC17 SPTBN1 MAS1 RPL7 MAPK1 TUBB4A PTCH1 SPTAN1 OPRD1 ADGRG1 MRPL43 ACTB CDC42 TRHR HSPA1L AHCYL1 HNRNPA0 HNRNPA1 BOLA2B STUB1 EIF4B H1-10 MAP3K5 AP3D1 PPM1A RPA1 ARHGEF11 KCNAB1 UBC CSK P4HB MAP3K14 MAP1B CPNE1 RPS3 AP1B1 CLIC1 PHKA2 DGKZ BOP1 VCP RALGDS LIMK1 RPL18 ITCH KLHL12 POLR1C ARF6 CENPB YWHAH RAB11FIP5 SF3B3 ERH POLR1A SENP1 TMEM169 MYH10 HNRNPK RPL26 AKT1 NPM1 POLR1B RPL35 RPL15 PTGES3 RPLP1 AP3B2 HDAC2 PRP4K CTNNA1 YWHAE TRPV4 NHERF2 AARSD1 RPN2 DRD4 TUBB2A MAP3K1 PDE4D PRKN MOB1A NAA15 TPCN2 RPLP2 ARRB1

Column: mmc1.docx-0-Cellular_senescence_terms
Caption: Supplementary material
Genes (162): MAPKAPK2 EP400 CDKN2D CDK4 TFDP2 CBX6 MDM4 SUZ12 EED H2BC17 ANAPC10 H2BC12L MRE11 PHC1 TNRC6B CBX2 ACD CDKN2C H2BC3 TINF2 H1-4 CBX8 ASF1A ETS1 H2AJ MAPK1 HMGA1 CCNE1 H2AC6 H1-5 TNRC6C EHMT2 CDK2 UBE2D1 H1-3 MOV10 ANAPC16 ANAPC5 H2BC9 CCNE2 ANAPC11 MAPKAPK5 ANAPC2 NFKB1 H2AC7 CABIN1 RPS27A CDKN1A AGO4 H1-1 LMNB1 H4C1 H2BC26 MAP2K3 ANAPC15 CBX4 H2BC13 JUN RBBP7 RELA TERF2 MAPK3 MAPK7 RB1 HIRA TNRC6A MAP2K4 CDK6 H3-4 H1-0 E2F3 RAD50 H3C15 CEBPB H2BC5 RPS6KA1 H3-3A MAPK10 ID1 RING1 MAPK9 UBE2E1 BMI1 CDC27 PHC2 KAT5 CDKN2B AGO3 CDC26 RPS6KA3 IL1A ANAPC4 NBN RBBP4 TERF1 E2F2 TNIK UBA52 MAP2K6 MAP2K7 MAP3K5 CXCL8 H3C1 IFNB1 ERF MAPKAPK3 SCMH1 CCNA1 CCNA2 UBN1 H2AC4 MAP4K4 KDM6B POT1 ETS2 MAPK8 UBE2C PHC3 IL6 CDC16 H2AC20 MAPK14 EZH2 H2AX CDC23 UBB E2F1 ATM RNF2 TFDP1 ANAPC7 H2BC11 H2AZ2 EHMT1 ANAPC1 MAPK11 SP1 STAT3 CDKN1B TP53 HMGA2 FZR1 H1-2 FOS H2BC12 AGO1 H2BC14 CDKN2A RPS6KA2 MDM2 IGFBP7 H2BC15 H2AC18 H2AZ1 MINK1 H2BC1 H2AC14 H2BC21 TXN TERF2IP UBC H2AB1

Column: mmc1.docx-1-Gene_symbol
Caption: Supplementary material
Genes (26): CDK4 MAPK1 RPS27A H2AZ2 UBB MAP4K4 UBC UBA52 MAP2K4 POT1 E2F2 MDM2 MAPK14 H1-1 MOV10 H1-2 MAP2K3 MAPK10 TERF1 MAPK3 LMNB1 H2AX H2BC17 MAP3K5 JUN MAPK9
